Paper: PMC6692459
Gene lists read by software from the paper's tables and supplementary files (Rummagene). Names were converted to human gene symbols, whatever the organism studied; row order is not kept.

Column: fphys-10-01010.nxml--Gene_symbol
Caption: The mRNA expression levels of differentially expressed genes from this analysis are shown in **Table 4**  Differentially expressed genes between differentiated MDSCs (D3) and undifferentiated MDSCs according to deep sequencing analysisOBSCNPodocanSLC9A3R2ECM2TCP11L2
Genes (5): ABRA, MYBPC1, TCEA3, EGR1, DHRS3
